Source: Rummagene, which extracts columns of genes from supplementary tables. Genes are given as human symbols even where the study used another organism, and not in the table's order.

Genes (1456): AARSD1, ABAT, ABCA2, ABCC10, ABHD16A, ABL1, ABL2, ABLIM1, ABR, ACACA, ACBD4, ACBD5, ACIN1, ACP5, ACSL5, ACTA2, ACTR3C, ACVR1B, ADA2, ADAMTS13, ADAR, ADD3, ADK, AFF1, AGAP2, AGL, AGPAT1, AGPAT3, AHCY, AHCYL1, AHCYL2, AIF1, AIFM1, AIMP1, AK3, AK4, AKAP1, AKAP13, AKT1, ALDOA, ALG13, ALG3, ALG9, ALOX5AP, AMMECR1L, AMPD2, AMPD3, ANAPC11, ANAPC5, ANKRD12, ANKRD28, ANKS1B, ANKS3, ANKZF1, ANO6, ANP32E, ANXA6, AOPEP, AP4B1, APC, APLP2, APOL2, APOM, APPL2, ARAP1, ARF1, ARHGAP25, ARHGAP32, ARHGAP9, ARHGDIA, ARHGEF1, ARHGEF18, ARHGEF2, ARHGEF26, ARHGEF7, ARID4B, ARL4A, ARLN, ARMCX3, ARPC2, ARPP21, ARRDC2, ARSB, ASAH1, ASB2, ASCC1, ASH2L, ASMTL, ASNS, ASPH, ATAD3A, ATF7, ATF7IP2, ATN1, ATP1A1, ATP1A3, ATP2C1, ATP5F1A, ATP5MC2, ATP6V0C, ATP6V1H, ATP7B, ATP8B2, ATPAF1, ATRAID, ATXN7, AURKAIP1, AVPR2, B4GALT2, B9D1, BACH1, BAG5, BAG6, BAIAP3, BANK1, BANP, BBC3, BBIP1, BCAP29, BCAP31, BCAR1, BCAT2, BCL6, BCL7B, BCOR, BDNF, BID, BLCAP, BLOC1S2, BMF, BRCA1, BRD9, BRF1, BSG, BTBD9, BTN3A2, BZW1, C19orf12, C1orf198, C2, C3orf18, C4orf33, C6orf52, C9orf72, CAB39, CAB39L, CABP1, CACNB2, CACNB3, CACYBP, CAMKK1, CAMTA2, CAPG, CAPN1, CAPZB, CARD8, CARF, CARHSP1, CASKIN2, CASP2, CASP7, CASP8, CASP9, CAST, CBFA2T2, CBFA2T3, CBX1, CBX3, CCAR2, CCDC121, CCDC124, CCDC136, CCDC149, CCDC59, CCDC77, CCHCR1, CCM2, CCND3, CCNH, CCNT1, CCNY, CCT2, CD2BP2, CD53, CD59, CD83, CD86, CDC7, CDH17, CDIN1, CDK1, CDK16, CDK6, CDKN1A, CDKN2A, CDKN2C, CDV3, CDYL, CEBPG, CELF1, CELF6, CENPL, CENPM, CENPO, CEP44, CEP57L1, CEP63, CEP85L, CEPT1, CERT1, CES3, CFL2, CFLAR, CGGBP1, CGREF1, CHD3, CHD8, CHEK1, CHI3L2, CHL1, CHMP2A, CHN2, CHPF, CHRAC1, CHST4, CHTF8, CITED2, CIZ1, CLASP2, CLCF1, CLCN3, CLCN5, CLDN15, CLEC18A, CLHC1, CLIP3, CLK1, CLK3, CLN3, CLPTM1, CMIP, CMPK2, CMSS1, CMTM3, CMTR2, CNDP2, CNOT10, CNOT2, CNTNAP4, COA6, COMMD5, COPS3, COPS7A, COQ10A, COQ6, COQ7, COQ8B, CORO1B, CPD, CPEB3, CREB3L4, CREB5, CREM, CRLS1, CRY2, CSAD, CSNK1E, CSPG5, CSRNP3, CSRP1, CSTF1, CTDNEP1, CTDP1, CTDSP1, CTPS2, CUL2, CUL4A, CUX1, CXCR4, CXCR5, CYB561, CYB561A3, CYB5D2, CYB5R3, CYBC1, CYFIP2, CYP51A1, CYREN, CYRIB, DAG1, DALRD3, DBI, DBN1, DBNDD1, DCAF11, DCAKD, DCN, DCTN1, DCTN4, DDAH1, DDHD2, DDR1, DDT, DDX39A, DEDD, DEF8, DEMA1, DENND2B, DGKA, DGKD, DGKH, DGKZ, DGLUCY, DHFR2, DHPS, DHRS4L2, DIAPH3, DICER1, DIDO1, DIPK1A, DIPK2A, DIS3L, DLG1, DLG2, DLG3, DLG4, DLGAP4, DLK2, DLX4, DMAC2, DMD, DMKN, DMPK, DNAJC19, DNAJC7, DNASE1L1, DNMT3A, DNMT3B, DOCK8, DOHH, DOK1, DOK3, DPF1, DPM3, DPP8, DPY19L3, DPYSL2, DRC8, DRC9, DTNB, DTX2, DUSP10, DUT, DYNLL1, DYRK1A, E2F3, E2F5, E2F8, EBAG9, EBNA1BP2, ECE1, ECHDC1, ECI2, EEF1D, EEIG1, EFHC1, EHBP1, EIF2AK2, EIF2B4, EIF4E, EIF4ENIF1, EIF4G1, EIF4G2, EIF4G3, EIF5, EIF5A, ELAPOR2, ELF1, ELF2, ELF4, ELMO1, ELOC, ELOVL1, ELP5, EML2, ENO1, ENOSF1, ENSA, ENTPD1, EOLA1, EPB41, EPB41L1, EPB41L2, EPHX1, EPHX3, EPN1, EPS15, ERAP1, ERCC1, ERMAP, ESR2, ESRRG, ETF1, ETFB, ETFBKMT, ETS1, ETV3, ETV4, EVI5L, EXD2, EXO1, EXOC6, EXOC7, EXT2, EZH2, EZR, F8, FAAP20, FABP6, FAM110A, FAM111A, FAM131A, FAM135A, FAM177A1, FAM178B, FAM184A, FAM53C, FANCC, FBH1, FBLIM1, FBXO11, FBXO31, FBXO34, FBXO5, FBXO7, FBXO9, FBXW7, FCER2, FCHO1, FCMR, FDPS, FES, FGD3, FGFR4, FGGY, FGR, FKBP11, FKBP2, FLII, FLT3LG, FNDC3A, FOXJ3, FOXN3, FOXO3, FOXP1, FOXRED1, FPGS, FTSJ1, FUT8, FYN, FYTTD1, FZR1, G3BP2, G6PD, GABBR1, GALC, GALE, GALK2, GALNT14, GART, GAS7, GBA1, GCFC2, GCNT1, GCNT2, GEN1, GET1, GFI1, GFOD1, GGA1, GGA3, GGPS1, GGT1, GHDC, GJC1, GLT8D1, GLUL, GLYATL1, GMDS, GMNN, GMPR2, GNAI2, GNAS, GNGT2, GOLGA3, GOLGA8A, GOLGA8B, GOLM1, GPANK1, GPBP1, GPER1, GPI, GPM6A, GPM6B, GPN1, GPN3, GPR137, GPT2, GPX4, GRAMD1C, GRAMD2B, GREB1, GRSF1, GSDMB, GSDMD, GSE1, GSPT1, GSTCD, GSTO2, GSTZ1, GTF2A1, GTPBP3, GUCY1A1, GUK1, HAS3, HDAC11, HDAC9, HDGF, HDHD5, HDLBP, HELZ2, HEMGN, HEPACAM2, HIF1A, HIKESHI, HIPK1, HIVEP3, HK1, HLA-DPA1, HLCS, HMBOX1, HMBS, HMCES, HMGB2, HMOX2, HNRNPF, HNRNPK, HNRNPL, HNRNPUL1, HOMER3, HOXA3, HPCAL1, HPS4, HSP90AA1, HSPD1, HTATSF1, HTR3A, HVCN1, HYAL1, HYLS1, ICA1L, ICAM2, IDE, IFIT3, IFRD1, IFT27, IFT38, IFT74, IFT80, IGSF10, IGSF8, IKBKG, IL11RA, IL15RA, IL16, IL18BP, IL21R, ILK, IMMP2L, IMPDH1, INAFM1, ING1, INKA2, INPP5F, INTS14, INTS9, IP6K1, IPO11, IPO8, IQSEC1, IRF5, IRF7, ISYNA1, ITGA7, ITGAV, ITGB1, ITGB2, ITGB4, ITPRIPL1, JDP2, JMJD1C, KANK2, KANSL1, KATNAL1, KCNAB2, KCNH2, KCNIP2, KCNJ11, KCNJ14, KCNN3, KCNQ1, KCTD1, KCTD6, KDM2A, KDM2B, KDM3A, KDM4C, KDM8, KEAP1, KIAA0040, KIAA0586, KIAA0930, KIF22, KLC2, KLC4, KLF10, KLHDC3, KLHL2, KLHL7, KLRD1, KRIT1, LACC1, LARP7, LAT, LBR, LCK, LCOR, LDB1, LDHA, LEF1, LEMD2, LETM2, LIG4, LIMA1, LIMK1, LIMK2, LIMS1, LIN54, LIPT1, LITAF, LMF1, LMNB1, LMO2, LNPEP, LPAR5, LPXN, LRRC20, LRRC27, LRRC32, LRRC8B, LRRC8D, LRRFIP1, LRSAM1, LSM5, LSMEM1, LSP1, LST1, LTA, LTBP1, LTBP4, LYAR, LYPD1, LYRM1, LYRM2, LYSMD2, MACROH2A1, MAD2L1BP, MAD2L2, MADD, MAFF, MAFG, MAGED1, MAGED2, MANEAL, MAP2K3, MAP2K5, MAP3K13, MAP3K7, MAP4K4, MAP7, MAP7D3, MAPK10, MAPK7, MAPK8IP2, MAPRE2, MARK2, MAST4, MAT2B, MBD1, MBNL1, MBNL3, MBP, MCF2, MCFD2, MCM7, MCM9, MCMBP, MCRS1, MCTP2, MCTS1, MDH1, MDK, MED7, MEF2A, MEF2C, MEIS2, MEN1, MEPCE, MEST, METTL21A, MFSD11, MGAT1, MGAT3, MGAT4A, MGAT4B, MGLL, MIA2, MIB2, MICA, MICU1, MID1IP1, MIDEAS, MIEF2, MIER1, MIF4GD, MINDY1, MINPP1, MKLN1, MLF2, MLH1, MLLT10, MLST8, MME, MNMIP1, MOB2, MOB3C, MOCS2, MORF4L2, MOSPD2, MOSPD3, MPC2, MPG, MPST, MRO, MRPS12, MRPS33, MRRF, MSI2, MSL2, MSL3, MTCL2, MTFR1, MTFR1L, MTHFD1L, MTIF3, MTRFR, MUC20, MUTYH, MX1, MXI1, MYADM, MYL12B, MYNN, MYO1C, NAA20, NACA, NADK, NADK2, NARF, NAT1, NAV1, NAV2, NBEA, NBR1, NCALD, NCF2, NCK2, NCKAP1L, NCOA4, NCOA7, NCOR1, NDRG4, NDUFAF3, NDUFC1, NDUFS1, NDUFS2, NEBL, NEDD1, NEDD9, NEIL1, NEK3, NEK6, NET1, NFATC1, NFATC2, NFATC4, NFE2L2, NFIA, NFKB2, NFKBIB, NFKBIL1, NFRKB, NFYC, NGLY1, NIF3L1, NIPA1, NIPSNAP1, NKIRAS2, NKRF, NLGN4X, NLRC4, NLRP2, NNT, NOL4L, NR1D2, NR1H3, NR3C1, NR4A1, NREP, NRF1, NSD1, NSD2, NSMAF, NSUN4, NT5C3A, NT5DC2, NUBPL, NUDT1, NUDT6, NUP155, NUP50, NUP93, NXN, NXT2, OCIAD1, ODF2, OPRL1, ORC4, OSBPL9, OSGIN2, OTUD4, OTUD5, OXR1, P4HA2, PABIR2, PABIR3, PACS2, PACSIN1, PACSIN2, PAICS, PAIP1, PAIP2, PALLD, PANK1, PANK2, PARP15, PARP8, PARP9, PARVG, PASK, PBRM1, PCBP4, PCGF5, PCNA, PCTP, PCYT2, PDCD6IP, PDE1B, PDE2A, PDE4A, PDE4B, PDE4D, PDE4DIP, PDE5A, PDE7A, PDE8A, PDIK1L, PDK2, PDLIM2, PDP1, PEF1, PELI3, PEMT, PES1, PEX11B, PEX2, PFKFB3, PFKM, PFKP, PGAP2, PGM1, PGM3, PHACTR4, PHF11, PHF21B, PHF8, PHTF2, PI4KA, PICALM, PIGP, PIGV, PIK3CB, PIK3R1, PIK3R3, PILRB, PIP5KL1, PKM, PKN1, PLCD1, PLCXD1, PLEC, PLEKHA1, PLEKHA5, PLEKHG4, PLK4, PLS1, PLTP, PLXNB1, PLXNC1, PMEPA1, PNKD, PNPLA4, PNPLA6, PNPLA8, POC5, POGZ, POLR1D, POLR3B, POP1, POU2F1, PPARG, PPFIBP2, PPM1A, PPM1M, PPP1R12B, PPP1R13L, PPP1R18, PPP2R2A, PPP2R5A, PPP2R5C, PQBP1, PRAME, PRDM10, PRDM2, PRDX1, PREPL, PRICKLE1, PRKACA, PRKACB, PRKAG2, PRKAR1A, PRKAR1B, PRKD2, PRKRA, PRNP, PROM1, PRORP, PRPSAP2, PRR7, PRXL2B, PSIP1, PSMA1, PSMB2, PSMB8, PSMC3IP, PSMC5, PSMF1, PSMG2, PTAFR, PTCH1, PTGES2, PTK2B, PTP4A2, PTPA, PTPN12, PTPN6, PTPN7, PXN, PYM1, QTMAN, RAB11FIP3, RAB23, RAB27A, RAB2B, RAB3IP, RAB40C, RAB6A, RABGAP1L, RAD17, RAD23B, RAD9A, RAE1, RALGDS, RALGPS1, RALYL, RAPGEF1, RAPGEF4, RARA, RARG, RASA1, RASAL1, RASGRP2, RASGRP3, RASSF1, RASSF2, RASSF5, RASSF6, RASSF7, RBBP4, RBBP7, RBFOX2, RBM17, RBPJ, RCAN1, RCAN3, RCC2, RCOR3, RDH13, RDM1, RELT, REPIN1, RERE, REST, RETREG1, RFC4, RFESD, RGS19, RGS3, RHBDF2, RHOBTB2, RHOC, RIOK1, RIPOR1, RIPOR2, RMDN2, RNF138, RNF14, RNF145, RNF146, RNF166, RNF19A, RNF24, RNF32, RNF38, RNF4, RNF41, RNF6, RNH1, RNPS1, RO60, ROBO1, ROBO2, RPL15, RPL9, RPS6KA1, RRAS2, RREB1, RRM2, RRM2B, RTN2, RTN4, RUFY1, RUFY2, RUFY3, RUNX1, RUNX2, RUNX3, RUSC1, RUSC2, S100A13, SAMD13, SAMD4A, SANBR, SATB1, SBNO2, SC5D, SCAND1, SCMH1, SCP2, SCRN1, SDC1, SEC13, SEC22C, SEC23B, SEMA4A, SEMA4B, SEMA7A, SENP8, SERTAD3, SESN1, SET, SETBP1, SETD4, SETDB2, SETMAR, SF1, SFR1, SGK1, SH2B1, SH2D2A, SH2D3C, SH3BGR, SH3BP2, SH3BP5, SH3GL1, SH3KBP1, SHC1, SHMT2, SHROOM1, SIAH1, SIN3A, SIPA1, SIRPA, SIRT1, SIRT2, SKIL, SLA, SLAIN1, SLC11A2, SLC12A6, SLC16A1, SLC16A3, SLC19A1, SLC1A4, SLC1A5, SLC23A2, SLC24A1, SLC25A1, SLC25A22, SLC25A25, SLC25A26, SLC26A6, SLC28A3, SLC29A1, SLC2A11, SLC35A2, SLC37A4, SLC38A6, SLC39A10, SLC39A4, SLC39A8, SLC39A9, SLC3A2, SLC41A3, SLC43A1, SLC43A3, SLC44A2, SLC4A2, SLC61A1, SLC75A1, SLC7A8, SMAD2, SMAD3, SMAD6, SMAD7, SMAP2, SMARCA4, SMARCAD1, SMARCAL1, SMARCD3, SMC2, SMC4, SMG6, SMIM12, SMIM19, SMIM5, SMPD4, SMTN, SMYD3, SNAPC2, SNRNP35, SNU13, SNUPN, SNX10, SNX12, SNX5, SOCS5, SORBS2, SORT1, SOX5, SP1, SP100, SP110, SP3, SPAG9, SPATA2, SPATS2L, SPECC1, SPECC1L, SPEG, SPG21, SPHK2, SPINT1, SPN, SPOCK2, SPRED2, SPTBN1, SPTBN4, SQSTM1, SRA1, SREK1, SRPK2, SSBP1, SSBP3, SSR4, ST3GAL4, ST3GAL5, ST6GAL1, STAG2, STAT3, STAT6, STAU2, STK24, STK26, STOML1, STOX1, STRA6, SULF2, SULT1A1, SUN1, SUN2, SUPT5H, SUV39H2, SYBU, SYK, SYNCRIP, SYNE1, SYNE2, SYNJ1, SYNJ2, SYPL1, SYT12, SYTL2, TADA2A, TAF6, TAF9, TANK, TARBP2, TASOR, TAX1BP1, TBC1D1, TBC1D14, TBC1D5, TBCCD1, TBCK, TBL1X, TBPL1, TCAF1, TCAF2, TCAIM, TCEA2, TCF12, TCF4, TCHP, TCIRG1, TCP11L1, TDRD3, TEAD2, TEDC1, TENT4A, TES, TESPA1, TET2, TEX10, TFDP2, TFEB, TFEC, TFG, TFR2, TGFBR3, THAP3, THAP4, THAP5, THRA, THTPA, TIAM2, TIGD6, TIMM8A, TIPARP, TIPE1, TJP2, TK2, TLCD1, TLE5, TLK1, TMBIM6, TMC6, TMCC1, TMCC2, TMEM164, TMEM184B, TMEM217, TMEM237, TMEM250, TMEM79, TMEM8B, TMEM91, TMTC1, TMUB1, TMUB2, TNFAIP8, TNIP1, TNIP2, TNK2, TNPO1, TNPO2, TNRC6B, TNS2, TOB1, TOM1, TOX2, TP53, TP53BP1, TP53I3, TP73, TPI1, TPM1, TPM3, TPM4, TPRA1, TRAF1, TRAF3IP2, TRAF5, TRAK1, TRIM7, TRIOBP, TRMT10A, TRMT1L, TRPT1, TSC22D1, TSC22D3, TSEN34, TSLP, TSPAN4, TTC3, TTC39C, TTYH2, TUBB3, TUBGCP2, TXNL4B, TXNRD1, UBA5, UBAC2, UBAP2L, UBE2A, UBE2C, UBE2D3, UBE2E1, UBE2E3, UBE2I, UBE2L3, UBE2L6, UBE2Q2, UBE3A, UBN1, UBTF, UBXN11, UBXN6, UCHL5, UCKL1, UGP2, UHMK1, UHRF1, UIMC1, UNC45A, UNG, UNKL, UPF2, UPP1, URI1, USP1, USP2, USP39, USP6NL, VARS2, VAV3, VDAC1, VDAC2, VGLL4, VNN2, WAC, WARS1, WDR13, WDR45, WDR5, WDR81, WDR83, WDR89, WDSUB1, WEE1, WHR1, WHRN, WIPF1, WIPI2, WRAP53, WTAP, WWP2, XIAP, YIF1B, YTHDF2, YWHAZ, YY1AP1, ZBTB18, ZBTB4, ZC3H14, ZDHHC9, ZEB1, ZFAND6, ZFAT, ZFHX3, ZFP36L1, ZFTRAF1, ZFYVE1, ZFYVE27, ZKSCAN5, ZMIZ2, ZMYM3, ZNF200, ZNF219, ZNF276, ZNF331, ZNF345, ZNF384, ZNF385A, ZNF398, ZNF408, ZNF48, ZNF513, ZNF529, ZNF576, ZNF580, ZNF596, ZNF607, ZNF611, ZNF623, ZNF641, ZNF644, ZNF652, ZNF655, ZNF668, ZNF692, ZNF790, ZNF821, ZNF829, ZNF83, ZNF84
Column: pone.0124638.s012.xlsx-1vs2-OK-gene
Caption: splicing change (S6 File) and another 461 (1.9%) transcripts from significant altered promoter usage (**S7 File**)  Promoter-FRT.This file contains the complete dataset of the changes in alternative promoter usage in the FRT dataset.(XLSX)  Click here for additional data file

Genes (429): ABCC10, ABL2, ABR, ACP5, ACSL5, ACTA2, ACVR1B, ADAR, ADD3, AGL, AGPAT1, AHCYL2, AKT1, AMPD2, ANKRD28, ANKS1B, ANKZF1, ANO6, ANP32E, ANXA6, APPL2, ARAP1, ARHGEF2, ARHGEF7, ARLN, ARPC2, ASCC1, ASMTL, ATAD3A, ATF7IP2, ATP1A1, ATP1A3, ATP2C1, ATP5F1A, ATP6V0C, ATP6V1H, ATP7B, ATPAF1, ATXN7, B4GALT2, BAG5, BAG6, BAIAP3, BANK1, BBC3, BCAP29, BID, BLCAP, BMF, BRCA1, BRD9, BTBD9, C1orf198, CAB39, CACNB2, CAMKK1, CARD8, CASP9, CCDC149, CCM2, CCNY, CDH17, CDK6, CDKN1A, CDV3, CDYL, CELF6, CEP85L, CFL2, CHD3, CHN2, CHPF, CLCF1, CLCN5, CLEC18A, CLHC1, CLPTM1, CMIP, CMSS1, CNOT10, COPS3, CPD, CREB3L4, CRY2, CSNK1E, CSPG5, CSRP1, CTDSP1, CUL2, CUX1, CYB561, CYBC1, CYREN, DAG1, DBNDD1, DCTN1, DDAH1, DDHD2, DDR1, DEDD, DEF8, DGKD, DGKH, DGKZ, DIAPH3, DIPK1A, DIS3L, DLG2, DLK2, DMD, DMPK, DNAJC7, DNASE1L1, DNMT3B, DPF1, DPP8, DPYSL2, DTNB, DTX2, ECE1, EFHC1, EIF2AK2, ELF1, ENTPD1, EPB41L1, EPB41L2, EPHX3, EPS15, ERAP1, ESR2, ETF1, ETFBKMT, ETS1, EXO1, EXT2, FAM110A, FAM135A, FAM184A, FAM53C, FBXO11, FBXO31, FBXO34, FES, FGD3, FGFR4, FGGY, FOXJ3, FOXP1, FYTTD1, FZR1, GALNT14, GAS7, GCFC2, GEN1, GFI1, GGT1, GJC1, GLT8D1, GNAS, GOLM1, GPBP1, GPM6B, GPN1, GREB1, GTF2A1, GUK1, HDGF, HDHD5, HEPACAM2, HIF1A, HIPK1, HK1, HMBS, HMOX2, HOMER3, HOXA3, HPS4, HYLS1, ICA1L, IFT27, IGSF8, IKBKG, IPO11, IPO8, ITGAV, ITGB1, ITPRIPL1, JMJD1C, KATNAL1, KCNAB2, KCNIP2, KCNQ1, KIAA0586, KLHL2, KLRD1, LARP7, LAT, LBR, LEF1, LEMD2, LETM2, LIMK1, LIMS1, LRRC20, LRRC8B, LRRC8D, LRSAM1, LTBP4, LYAR, MACROH2A1, MAFF, MAFG, MAP2K5, MAP4K4, MAP7, MAP7D3, MBD1, MBNL1, MBNL3, MCF2, MCFD2, MCMBP, MDH1, MEF2A, MEF2C, MGAT3, MIA2, MICA, MIDEAS, MIEF2, MIF4GD, MOSPD2, MPST, MRO, MRRF, MTHFD1L, MUTYH, MXI1, MYNN, NADK, NADK2, NCALD, NCKAP1L, NCOA7, NCOR1, NDUFAF3, NDUFS1, NEK3, NEK6, NFKBIB, NIF3L1, NIPA1, NLRC4, NNT, NOL4L, NREP, NRF1, NSD2, NUBPL, NUDT1, NUP155, NUP93, NXT2, ODF2, OTUD4, PABIR2, PACS2, PACSIN2, PAICS, PANK1, PASK, PBRM1, PCBP4, PCGF5, PCYT2, PDCD6IP, PDE2A, PDE4A, PDE7A, PDK2, PELI3, PEX11B, PGAP2, PHACTR4, PHF8, PHTF2, PIK3R1, PKN1, PLEC, PLEKHG4, PMEPA1, PNPLA8, POC5, POGZ, POLR3B, POP1, PPARG, PPFIBP2, PPM1A, PPP2R2A, PPP2R5A, PRICKLE1, PRKACA, PRKD2, PROM1, PRPSAP2, PSIP1, PSMF1, PTK2B, PTP4A2, PTPN12, RAB11FIP3, RAB27A, RAB40C, RAD17, RAD23B, RAE1, RASGRP2, RASGRP3, RASSF2, RBFOX2, RBPJ, RCAN1, RCAN3, RCC2, RHBDF2, RHOBTB2, RMDN2, RNF14, RNF145, RNF146, RNF38, RNF41, RPL15, RRAS2, RRM2, RUNX3, SAMD13, SAMD4A, SC5D, SCMH1, SCRN1, SDC1, SEMA7A, SERTAD3, SET, SETDB2, SF1, SH3BP5, SIN3A, SIRPA, SIRT2, SLC16A3, SLC1A4, SLC23A2, SLC25A25, SLC28A3, SLC37A4, SLC43A3, SLC4A2, SMAD2, SMAD3, SMARCA4, SNX10, SNX5, SPAG9, SPATA2, SPATS2L, SPECC1, SPECC1L, SPG21, ST3GAL5, STAG2, STAT3, STK24, SUN1, SUN2, SYBU, SYNCRIP, SYNJ2, SYT12, TCF12, TEAD2, TES, TFEB, TFEC, TFG, THRA, THTPA, TIPARP, TJP2, TK2, TLK1, TMCC2, TMEM184B, TMEM237, TMTC1, TNIP1, TNIP2, TP73, TPI1, TPM4, TPRA1, TRAF1, TRAF5, TRMT1L, TTC39C, UBA5, UBAP2L, UBE2E1, UBE2E3, UBXN6, URI1, USP39, USP6NL, VDAC1, WDR5, WEE1, WIPI2, YTHDF2, ZFAND6, ZFTRAF1, ZFYVE1, ZFYVE27, ZMIZ2, ZNF219, ZNF623, ZNF829, ZNF84
Column: pone.0124638.s012.xlsx-1vs2-sign-gene

Genes (1479): AARSD1, ABAT, ABCA2, ABCC10, ABHD16A, ABL1, ABL2, ABLIM1, ABR, ACACA, ACBD4, ACBD5, ACIN1, ACOT7, ACSF3, ACSL5, ACTA2, ACTR3C, ACVR1B, ADA2, ADAMTS13, ADAR, ADD3, ADK, ADPRHL1, AFF2, AFF3, AGAP2, AGL, AGPAT1, AGPAT3, AHCY, AHCYL1, AHCYL2, AIF1, AIFM1, AIMP1, AK3, AK4, AKAP1, AKAP13, AKT1, ALDH3B1, ALDOA, ALG13, ALG3, ALG9, ALOX5AP, AMMECR1L, AMPD2, AMPD3, ANAPC11, ANAPC5, ANKRD12, ANKRD28, ANKS1B, ANKS3, ANKZF1, ANO6, ANP32E, ANXA6, AOPEP, AP4B1, AP4S1, APC, APLP2, APOM, APPL2, ARAP1, ARF1, ARHGAP25, ARHGAP32, ARHGAP9, ARHGDIA, ARHGEF1, ARHGEF18, ARHGEF2, ARHGEF26, ARHGEF7, ARID4B, ARL4A, ARLN, ARMCX3, ARPC2, ARPP21, ARRDC2, ARSB, ASAH1, ASB2, ASCC1, ASH2L, ASMTL, ASNS, ASPH, ASTN2, ATAD3A, ATF7, ATF7IP2, ATN1, ATP1A1, ATP1A3, ATP2C1, ATP5F1A, ATP5MC2, ATP6V0C, ATP6V1H, ATP7B, ATP8B2, ATPAF1, ATRAID, ATXN7, AURKAIP1, AVPR2, B4GALT2, B9D1, BACH1, BAG5, BAG6, BAIAP3, BANK1, BANP, BBC3, BBIP1, BCAP29, BCAP31, BCAR1, BCAT1, BCAT2, BCL6, BCL7B, BCOR, BDNF, BID, BLCAP, BLOC1S2, BMF, BRCA1, BRD2, BRD9, BRF1, BSG, BTBD9, BTN3A2, BZW1, C19orf12, C19orf47, C1orf198, C2, C3orf18, C4orf33, C5orf24, C9orf72, CAB39, CAB39L, CABP1, CACNB3, CACYBP, CAMKK1, CAMTA2, CAPG, CAPN1, CAPZB, CARD8, CARF, CARHSP1, CASKIN2, CASP2, CASP7, CASP8, CASP9, CAST, CBFA2T2, CBFA2T3, CBX1, CBX3, CCAR2, CCDC121, CCDC124, CCDC136, CCDC59, CCDC77, CCHCR1, CCM2, CCND3, CCNH, CCNT1, CCNY, CCT2, CD2BP2, CD53, CD83, CD86, CDC7, CDH17, CDIN1, CDIP1, CDK1, CDK16, CDK6, CDKN1A, CDKN2A, CDKN2C, CDV3, CDYL, CEBPG, CELF1, CELF6, CENPL, CENPM, CENPO, CEP44, CEP57L1, CEP63, CEP85L, CEPT1, CERT1, CES3, CFL2, CFLAR, CGGBP1, CGREF1, CHD3, CHD8, CHEK1, CHI3L2, CHL1, CHMP2A, CHN2, CHPF, CHRAC1, CHST4, CHTF8, CIZ1, CLASP2, CLCF1, CLCN3, CLCN5, CLCNKB, CLDN15, CLEC18A, CLHC1, CLIP3, CLK1, CLK3, CLN3, CLPTM1, CMIP, CMPK2, CMSS1, CMTM3, CMTR2, CNDP2, CNOT10, CNOT2, CNTNAP4, COA6, COMMD5, COPS3, COPS7A, COQ10A, COQ6, COQ7, COQ8B, CORO1B, CPD, CPEB3, CREB3L4, CREB5, CREM, CRLS1, CRY2, CSAD, CSNK1E, CSRNP3, CSRP1, CSTF1, CTDNEP1, CTDP1, CTDSP1, CTPS2, CUL2, CUL4A, CUX1, CXCR4, CXCR5, CYB561, CYB561A3, CYB5D2, CYB5R3, CYBC1, CYFIP2, CYP51A1, CYREN, CYRIB, DAG1, DALRD3, DBI, DBN1, DBNDD1, DCAF11, DCAKD, DCN, DCTN1, DCTN4, DDAH1, DDHD2, DDR1, DDX39A, DEDD, DEF8, DEMA1, DENND2B, DGKA, DGKD, DGKZ, DGLUCY, DHFR2, DHPS, DHRS1, DHRS4L2, DIAPH3, DICER1, DIDO1, DIPK1A, DIPK2A, DIS3L, DLG1, DLG2, DLG3, DLG4, DLGAP4, DLK2, DLX4, DMAC2, DMD, DMKN, DMPK, DMTF1, DNAJC19, DNAJC28, DNAJC7, DNASE1L1, DNMT3A, DNMT3B, DOCK8, DOHH, DOK1, DOK3, DPF1, DPM3, DPP8, DPY19L3, DPYSL2, DRC8, DRC9, DTNB, DTX2, DUSP10, DUT, DYNLL1, DYRK1A, E2F3, E2F5, E2F8, EBAG9, EBNA1BP2, ECE1, ECHDC1, ECI2, EEF1D, EEIG1, EHBP1, EIF2AK2, EIF2B4, EIF4E, EIF4ENIF1, EIF4G1, EIF4G2, EIF4G3, EIF5, EIF5A, ELAPOR2, ELF1, ELF2, ELF4, ELMO1, ELOC, ELOVL1, ELP5, EML2, ENO1, ENOSF1, ENSA, EOLA1, EPB41, EPB41L1, EPB41L2, EPHX1, EPHX3, EPN1, EPS15, ERAP1, ERCC1, ERMAP, ESR2, ESRRG, ETF1, ETFB, ETS1, ETS2, ETV3, ETV4, EVI5L, EXD2, EXO1, EXOC6, EXOC7, EXT2, EZH2, EZR, F8, FAAP20, FABP6, FAM110A, FAM111A, FAM131A, FAM135A, FAM177A1, FAM178B, FAM184A, FAM53A, FAM53C, FANCC, FBH1, FBLIM1, FBXO11, FBXO15, FBXO24, FBXO31, FBXO34, FBXO5, FBXO7, FBXO9, FBXW7, FCER2, FCHO1, FCMR, FDPS, FES, FGD3, FGFR4, FGFRL1, FGGY, FGR, FKBP11, FKBP2, FKBP6, FLT3LG, FNDC3A, FOXJ3, FOXN3, FOXP1, FOXRED1, FPGS, FTSJ1, FUT8, FXYD5, FYN, FYTTD1, FZR1, G3BP2, G6PD, GABBR1, GALC, GALE, GALK2, GALNT14, GART, GAS7, GBA1, GCFC2, GCNT1, GCNT2, GEN1, GET1, GFI1, GFOD1, GGA1, GGA3, GGPS1, GGT1, GHDC, GJC1, GLT8D1, GLUL, GLYATL1, GMDS, GMNN, GMPR2, GNAI2, GNAS, GNGT2, GOLGA3, GOLGA8A, GOLGA8B, GPANK1, GPBP1, GPER1, GPI, GPM6B, GPN1, GPN3, GPR137, GPR68, GPT2, GPX4, GRAMD1C, GRAMD2B, GREB1, GRSF1, GSDMB, GSDMD, GSE1, GSPT1, GSTCD, GSTO2, GSTZ1, GTF2A1, GTPBP3, GUCY1A1, GUK1, HDAC11, HDAC9, HDGF, HDHD5, HDLBP, HELZ2, HEMGN, HEPACAM2, HIF1A, HIKESHI, HIPK1, HIVEP3, HK1, HLA-DPA1, HLCS, HMBOX1, HMBS, HMCES, HMGB2, HMOX2, HNRNPF, HNRNPK, HNRNPL, HNRNPUL1, HOMER3, HOXA3, HPCAL1, HPS4, HSP90AA1, HSPD1, HTATSF1, HTR3A, HVCN1, HYAL1, HYLS1, ICA1L, ICAM2, IDE, IFIT3, IFRD1, IFT27, IFT38, IFT74, IFT80, IGSF10, IGSF11, IGSF8, IKBKG, IL11RA, IL15RA, IL16, IL18BP, IL21R, ILK, IMMP2L, IMPDH1, INAFM1, ING1, INKA2, INPP5F, INTS14, INTS9, IPO11, IPO8, IQSEC1, IRF5, IRF7, ISYNA1, ITGA7, ITGAV, ITGB1, ITGB2, ITPRIPL1, JDP2, JMJD1C, KANK2, KANSL1, KATNAL1, KCNAB2, KCNH2, KCNIP2, KCNJ11, KCNJ14, KCNN3, KCNQ1, KCTD1, KCTD6, KDM2A, KDM2B, KDM3A, KDM4C, KEAP1, KIAA0040, KIAA0586, KIAA0930, KIF22, KLC2, KLC4, KLF10, KLHDC3, KLHL2, KLHL5, KLHL7, KRIT1, LACC1, LARP7, LBR, LCK, LCOR, LDB1, LDHA, LEF1, LEMD2, LETM2, LGR6, LHX3, LIG4, LIMA1, LIMK1, LIMK2, LIMS1, LIN54, LIPT1, LITAF, LMF1, LMNB1, LMO2, LNPEP, LPAR5, LPP, LPXN, LRBA, LRRC20, LRRC27, LRRC32, LRRC8A, LRRC8B, LRRC8D, LRRFIP1, LRSAM1, LSM5, LSMEM1, LSP1, LST1, LTA, LTA4H, LTBP1, LTBP4, LYAR, LYPD1, LYRM1, LYRM2, LYSMD2, MACROH2A1, MAD2L1BP, MAD2L2, MADD, MAFF, MAFG, MAGED1, MAGED2, MANEAL, MAP2K3, MAP2K5, MAP3K13, MAP3K7, MAP4K4, MAP7, MAP7D3, MAPK10, MAPK7, MAPRE2, MARK2, MAST4, MAT2B, MATCAP2, MBD1, MBNL1, MBNL3, MBP, MCFD2, MCM7, MCM9, MCMBP, MCRS1, MCTP2, MDH1, MDK, MED7, MEF2A, MEF2C, MEIS2, MEN1, MEPCE, MEST, METTL21A, MFSD11, MGAT1, MGAT3, MGAT4A, MGAT4B, MGLL, MIA2, MIB2, MICA, MICU1, MID1IP1, MIDEAS, MIEF2, MIER1, MIF4GD, MINDY1, MINPP1, MKKS, MKLN1, MKS1, MLF2, MLH1, MLLT10, MLST8, MME, MNMIP1, MOB2, MOB3C, MOCS2, MORF4L2, MOSPD2, MOSPD3, MPC2, MPG, MPST, MRO, MRPS12, MRPS33, MRRF, MSI2, MSL2, MSL3, MTCL2, MTFR1, MTFR1L, MTHFD1L, MTIF3, MTRFR, MUC20, MUTYH, MX1, MXI1, MYADM, MYL12B, MYNN, MYO1C, NAA20, NACA, NADK, NADK2, NARF, NAT1, NAV1, NBEA, NBR1, NCALD, NCF2, NCKAP1L, NCOA4, NCOA7, NCOR1, NDRG4, NDUFAF3, NDUFC1, NDUFS1, NDUFS2, NEBL, NEDD1, NEDD9, NEIL1, NEK3, NEK6, NET1, NFATC1, NFATC2, NFATC4, NFE2L2, NFIA, NFKB2, NFKBIB, NFKBIL1, NFRKB, NFYC, NGLY1, NIF3L1, NIPA1, NIPSNAP1, NKIRAS2, NKRF, NLGN4X, NLRC4, NLRP2, NNT, NOL4L, NR1D2, NR1H3, NR3C1, NR4A1, NREP, NRF1, NSD1, NSD2, NSMAF, NSUN4, NT5C3A, NTF3, NUBPL, NUDT1, NUDT16, NUDT6, NUP155, NUP50, NUP93, NXN, NXT2, OCIAD1, ODF2, OPRL1, ORC4, OSBPL9, OSGIN2, OTUD4, OTUD5, OXR1, P2RY12, P4HA2, PABIR2, PABIR3, PACS2, PACSIN1, PACSIN2, PAICS, PAIP1, PAIP2, PALLD, PANK1, PANK2, PARP15, PARP8, PARP9, PARVG, PASK, PBRM1, PCBP4, PCGF5, PCNA, PCTP, PCYT2, PDCD6IP, PDE1B, PDE2A, PDE4A, PDE4B, PDE4D, PDE4DIP, PDE5A, PDE7A, PDE8A, PDIK1L, PDLIM2, PDP1, PEF1, PELI3, PEMT, PES1, PEX11B, PEX2, PEX5, PFKFB3, PFKM, PFKP, PGAP2, PGM1, PHACTR4, PHF11, PHF21B, PHF8, PHTF2, PI4KA, PICALM, PIGP, PIGV, PIK3CB, PIK3R1, PIK3R3, PIK3R5, PILRB, PIP5KL1, PKLR, PKM, PKN1, PLCD1, PLCXD1, PLEC, PLEKHA1, PLEKHA5, PLEKHB1, PLEKHG4, PLK4, PLS1, PLTP, PLXNB1, PLXNC1, PMEPA1, PNKD, PNPLA4, PNPLA6, PNPLA8, POC5, POGZ, POLR1D, POLR3B, POP1, POU2F1, POU2F3, PPARG, PPARGC1B, PPFIBP2, PPIP5K1, PPM1A, PPM1M, PPP1R12A, PPP1R12B, PPP1R13L, PPP1R18, PPP2R2A, PPP2R5A, PPP2R5C, PQBP1, PRAME, PRDM10, PRDM11, PRDM2, PRDX1, PREPL, PRKACA, PRKACB, PRKAG2, PRKAR1A, PRKAR1B, PRKCZ, PRKD2, PRKRA, PRNP, PROM1, PRORP, PRPSAP2, PRR7, PRXL2B, PSIP1, PSMA1, PSMB2, PSMB8, PSMC3IP, PSMC5, PSMF1, PSMG2, PTAFR, PTCH1, PTGES2, PTK2B, PTP4A2, PTPA, PTPN12, PTPN6, PTPN7, PUF60, PXN, PYM1, QTMAN, RAB11FIP3, RAB23, RAB27A, RAB2B, RAB3IP, RAB40C, RAB6A, RABGAP1L, RAD17, RAD23B, RAD9A, RAE1, RALGDS, RALGPS1, RALYL, RAPGEF1, RAPGEF4, RARA, RARG, RASA1, RASAL1, RASGRP2, RASGRP3, RASSF1, RASSF2, RASSF5, RASSF6, RASSF7, RBBP4, RBBP7, RBFOX2, RBM17, RBPJ, RCAN1, RCAN3, RCC2, RCOR3, RDH13, RDM1, RELT, REPIN1, RERE, REST, RETREG1, RFC4, RFESD, RGS19, RGS3, RHBDF2, RHOBTB2, RHOC, RIOK1, RIPOR1, RIPOR2, RMDN2, RNF138, RNF14, RNF145, RNF146, RNF166, RNF19A, RNF24, RNF38, RNF4, RNF41, RNF6, RNH1, RNPS1, RO60, ROBO2, RPL15, RPL9, RPS6KA1, RRAS2, RREB1, RRM2, RRM2B, RTN2, RTN4, RUFY1, RUFY2, RUFY3, RUNX1, RUNX2, RUNX3, RUSC1, RUSC2, S100A13, SAMD13, SAMD4A, SANBR, SATB1, SBNO2, SC5D, SCAND1, SCMH1, SCN2A, SCP2, SCRN1, SDC1, SEC13, SEC22C, SEC23B, SEMA4A, SEMA4B, SEMA7A, SENP8, SERTAD3, SESN1, SET, SETBP1, SETD4, SETDB2, SETMAR, SF1, SFR1, SGK1, SH2B1, SH2D2A, SH2D3C, SH3BGR, SH3BP2, SH3BP5, SH3GL1, SH3KBP1, SHC1, SHMT2, SHROOM1, SIAH1, SIN3A, SIPA1, SIRPA, SIRT1, SIRT2, SKIL, SLA, SLAIN1, SLC11A2, SLC12A6, SLC16A1, SLC16A3, SLC19A1, SLC1A4, SLC1A5, SLC23A2, SLC24A1, SLC25A1, SLC25A22, SLC25A25, SLC25A26, SLC26A6, SLC29A1, SLC2A11, SLC35A2, SLC37A4, SLC38A6, SLC39A10, SLC39A4, SLC39A8, SLC39A9, SLC3A2, SLC41A3, SLC43A1, SLC43A3, SLC44A2, SLC4A2, SLC61A1, SLC67A1, SLC75A1, SLC7A8, SMAD2, SMAD3, SMAD6, SMAD7, SMAP2, SMARCA4, SMARCAD1, SMARCAL1, SMARCD3, SMC2, SMC4, SMG6, SMIM12, SMIM19, SMIM5, SMPD4, SMTN, SNAPC2, SNRNP35, SNU13, SNUPN, SNX10, SNX12, SNX5, SOCS5, SORBS2, SORT1, SOX5, SP1, SP100, SP110, SP3, SPAG9, SPATA2, SPATS2L, SPECC1, SPECC1L, SPEG, SPG21, SPHK1, SPHK2, SPINT1, SPN, SPOCK2, SPRED2, SPTBN1, SPTBN4, SQSTM1, SRA1, SREK1, SRPK2, SSBP1, SSBP3, SSR4, ST3GAL4, ST3GAL5, ST6GAL1, STAG2, STAT3, STAT6, STAU2, STK24, STK26, STOML1, STOX1, STRA6, SULF2, SULT1A1, SUN1, SUN2, SUPT5H, SUV39H2, SYBU, SYNCRIP, SYNE1, SYNE2, SYNJ1, SYNJ2, SYPL1, SYT12, SYTL2, TACC1, TADA2A, TAF6, TAF9, TANK, TARBP2, TASOR, TAX1BP1, TBC1D1, TBC1D14, TBC1D5, TBCCD1, TBCK, TBL1X, TBPL1, TCAF1, TCAF2, TCAIM, TCEA2, TCF12, TCF4, TCHP, TCIRG1, TCP11L1, TDRD3, TEAD2, TEDC1, TENT4A, TES, TESPA1, TET2, TEX10, TFDP2, TFEB, TFG, TFR2, TGFBR3, THAP3, THAP4, THAP5, THRA, THTPA, TIAM2, TIGD6, TIMM8A, TIPARP, TJP2, TK2, TLCD1, TLE5, TLK1, TMBIM6, TMC6, TMCC1, TMCC2, TMEM164, TMEM184B, TMEM217, TMEM237, TMEM250, TMEM79, TMEM8B, TMEM91, TMTC1, TMUB1, TMUB2, TNFAIP8, TNFSF11, TNIP1, TNIP2, TNK2, TNNI2, TNPO1, TNPO2, TNRC6B, TOB1, TOM1, TOX2, TP53, TP53BP1, TP53I3, TP73, TPI1, TPM1, TPM3, TPM4, TPRA1, TRAF1, TRAF3IP2, TRAF5, TRAK1, TRIM3, TRIM7, TRIOBP, TRMT10A, TRMT1L, TRPT1, TSC22D1, TSC22D3, TSEN34, TSLP, TSPAN4, TTC3, TTC39C, TTYH2, TUBB3, TUBGCP2, TXNL4B, TXNRD1, UBA5, UBAC2, UBAP2L, UBE2A, UBE2C, UBE2D3, UBE2E1, UBE2E3, UBE2I, UBE2L3, UBE2L6, UBE2Q2, UBE3A, UBN1, UBTF, UBXN11, UBXN6, UCHL5, UCKL1, UGP2, UHMK1, UHRF1, UIMC1, UNC45A, UNG, UNKL, UPF2, UPP1, URI1, USP1, USP2, USP39, USP6NL, VARS2, VAV3, VDAC1, VDAC2, VGLL4, VNN2, WAC, WARS1, WBP1L, WDR13, WDR45, WDR5, WDR81, WDR83, WDR89, WDSUB1, WEE1, WHR1, WHRN, WIPF1, WIPI2, WRAP53, WTAP, WWP2, XIAP, YIF1B, YTHDF2, YWHAZ, YY1AP1, ZBTB18, ZBTB4, ZC3H14, ZC4H2, ZDHHC9, ZEB1, ZFAND6, ZFAT, ZFHX3, ZFP36L1, ZFTRAF1, ZFYVE1, ZFYVE27, ZFYVE28, ZGPAT, ZKSCAN5, ZMIZ2, ZMYM2, ZMYM3, ZNF200, ZNF219, ZNF226, ZNF276, ZNF331, ZNF345, ZNF384, ZNF385A, ZNF398, ZNF408, ZNF48, ZNF513, ZNF529, ZNF565, ZNF566, ZNF576, ZNF580, ZNF596, ZNF607, ZNF611, ZNF623, ZNF641, ZNF644, ZNF652, ZNF655, ZNF668, ZNF692, ZNF790, ZNF821, ZNF83, ZNF84
Column: pone.0124638.s012.xlsx-3vs4-OK-gene

Genes (466): ABCC10, ABL2, ABR, ACSL5, ACTA2, ACVR1B, ADAR, ADD3, AFF2, AFF3, AGL, AGPAT3, AHCYL1, AHCYL2, AKT1, AMPD2, AMPD3, ANKRD12, ANKRD28, ANKS1B, ANKZF1, ANO6, ANP32E, ANXA6, APPL2, ARAP1, ARHGEF2, ARHGEF7, ARLN, ARPC2, ASCC1, ASPH, ATAD3A, ATN1, ATP1A1, ATP1A3, ATP2C1, ATP5F1A, ATP6V0C, ATP6V1H, ATP7B, ATPAF1, ATXN7, B4GALT2, BAG5, BAIAP3, BANK1, BBC3, BCAP29, BCAR1, BCAT1, BID, BLCAP, BMF, BRCA1, BRD9, BTBD9, C1orf198, C3orf18, C5orf24, CAB39, CAMKK1, CARD8, CASKIN2, CAST, CCM2, CCNY, CDH17, CDK16, CDKN1A, CDV3, CDYL, CEBPG, CELF6, CEP85L, CFL2, CHD3, CHN2, CHPF, CIZ1, CLCF1, CLCN5, CLEC18A, CLHC1, CLPTM1, CMIP, CMSS1, CNOT10, COPS3, COQ7, CPD, CREB3L4, CREB5, CRY2, CSAD, CSNK1E, CSRP1, CTDP1, CTDSP1, CUL2, CUL4A, CUX1, CYB561, CYBC1, CYREN, DAG1, DBNDD1, DCAF11, DCTN1, DDAH1, DDHD2, DDR1, DEF8, DGKA, DGKD, DGKZ, DIAPH3, DIPK1A, DIS3L, DLK2, DMAC2, DMPK, DMTF1, DNAJC19, DNAJC7, DNMT3B, DPP8, DPYSL2, DTNB, DYRK1A, E2F5, ECE1, EIF2AK2, EIF2B4, EIF4G1, EIF4G2, ELF4, ENOSF1, EPB41L1, EPB41L2, EPHX3, EPS15, ERAP1, ERMAP, ESRRG, ETF1, ETS1, EXO1, EXT2, FAM110A, FAM135A, FAM184A, FAM53A, FAM53C, FBXO11, FBXO31, FBXO34, FBXO9, FES, FGFRL1, FOXJ3, FOXN3, FOXP1, FYTTD1, FZR1, GALNT14, GAS7, GEN1, GFI1, GGA3, GJC1, GLT8D1, GLUL, GMDS, GNAS, GPANK1, GPBP1, GPM6B, GPT2, GSE1, GTF2A1, GUK1, HDAC11, HDGF, HDHD5, HIF1A, HIPK1, HK1, HMCES, HMOX2, HNRNPUL1, HOMER3, IFT27, IFT38, IGSF8, IKBKG, INKA2, IPO11, IPO8, IQSEC1, ITGA7, ITGAV, ITGB1, ITPRIPL1, JDP2, JMJD1C, KATNAL1, KCNIP2, KCNQ1, KCTD1, KLHDC3, KLHL2, KLHL5, LBR, LEF1, LEMD2, LGR6, LHX3, LIMK1, LIMS1, LPP, LRRC20, LRRC8B, LRSAM1, LSMEM1, LTBP1, LYAR, MACROH2A1, MAFG, MANEAL, MAP2K5, MAP4K4, MAP7, MAP7D3, MBD1, MBNL1, MBNL3, MCMBP, MDH1, MEF2A, MEF2C, MGAT3, MIA2, MIDEAS, MIF4GD, MKKS, MOSPD2, MPST, MRRF, MTHFD1L, MYNN, NADK, NADK2, NAT1, NCKAP1L, NCOA7, NCOR1, NDUFAF3, NDUFS1, NEK3, NEK6, NET1, NIF3L1, NIPA1, NKIRAS2, NLRC4, NRF1, NSD2, NTF3, NUBPL, NUP155, NUP93, NXN, ODF2, OTUD4, P2RY12, PABIR2, PACS2, PACSIN2, PAICS, PANK2, PBRM1, PCBP4, PCGF5, PDCD6IP, PDE4A, PDE4D, PDE7A, PDE8A, PDLIM2, PELI3, PFKM, PGAP2, PHACTR4, PHTF2, PIK3R1, PIK3R5, PKLR, PKN1, PLEC, PLEKHA1, PLEKHG4, PLS1, PLXNB1, PMEPA1, PNPLA8, POGZ, POLR3B, POP1, PPARG, PPARGC1B, PPFIBP2, PPIP5K1, PPM1A, PPP1R12A, PPP2R2A, PPP2R5A, PRKACA, PRKCZ, PRKD2, PROM1, PRPSAP2, PSIP1, PTCH1, PTK2B, PTP4A2, PTPN12, PUF60, RAB11FIP3, RAD17, RAD23B, RASSF2, RBFOX2, RBPJ, RCAN1, RCAN3, RCC2, RETREG1, RHOBTB2, RNF14, RNF145, RNF19A, RNF41, RNPS1, RRAS2, RRM2, RUFY1, RUNX3, SAMD13, SAMD4A, SCMH1, SCN2A, SCRN1, SEMA7A, SERTAD3, SESN1, SET, SETDB2, SF1, SH3BP2, SH3BP5, SH3KBP1, SIRPA, SLC19A1, SLC1A4, SLC25A1, SLC25A25, SLC37A4, SLC43A3, SLC4A2, SLC67A1, SLC7A8, SMAD3, SMARCA4, SNRNP35, SP1, SPAG9, SPATS2L, SPECC1, SPECC1L, SPG21, SPHK1, ST3GAL4, ST3GAL5, STAT3, STK24, STK26, STOML1, SUN2, SUV39H2, SYBU, SYNCRIP, SYNJ2, SYT12, TACC1, TBCK, TCEA2, TCF12, TCF4, TEAD2, TES, TESPA1, TFDP2, TFEB, TGFBR3, THAP4, THRA, THTPA, TIPARP, TJP2, TK2, TLK1, TMCC2, TMEM184B, TMEM237, TMEM79, TMEM91, TMTC1, TNFSF11, TNIP1, TNIP2, TNNI2, TOM1, TP53I3, TP73, TPRA1, TRAF1, TRAF5, TRMT1L, TSPAN4, TTC39C, UBA5, UBAP2L, UBE2E1, UBE2E3, UBN1, UBXN6, UHMK1, URI1, USP39, USP6NL, VDAC1, WARS1, WDR5, WEE1, WHRN, WIPF1, WRAP53, YTHDF2, ZC4H2, ZFAND6, ZFYVE27, ZKSCAN5, ZMIZ2, ZMYM2, ZNF219, ZNF226, ZNF331, ZNF398, ZNF513, ZNF566, ZNF596, ZNF623, ZNF641, ZNF652, ZNF821
Column: pone.0124638.s012.xlsx-3vs4-sign-gene

Paper: PMC4487896 (part 4 of 8)
